Paper: PMC10846397
Gene lists read by software from the paper's tables and supplementary files (Rummagene). Names were converted to human gene symbols, whatever the organism studied; row order is not kept.

Column: main.nxml-Table_2-Gene1
Genes (6): CAT FAS GAPDH MTTP SOD1 SREBF1
